Paper: PMC7668098 (part 10 of 10)
Gene lists read by software from the paper's tables and supplementary files (Rummagene). Names were converted to human gene symbols, whatever the organism studied; row order is not kept.

Column: pnas.2011884117.sd11.xlsx-GABA_Ch_down-DA_GREs-genename
Genes (2157): CFAP299 CD28 SMC5 B4GALNT3 YJEFN3 AQP9 EPGN ZNF467 CMA1 STX16 CHST11 ACVR2B ABCC2 ADAMTSL1 MRLN HAPSTR1 TMA16 SPOCK3 CCDC141 RPRM ADGRA1 EPYC BRI3 SWAP70 PTPRU FAR2 CDKAL1 SUMF1 PACRG ASAP1 CFAP95 IFT43 PKIB CD226 CSF1 HEY2 OVCH1 SFRP5 SLAMF7 NPVF SRPK2 ZNF516 TUBB4A TNFSF9 NAA30 USP42 RASGRF1 PHKA2 GAS1 CCNA1 SLC10A6 PLAAT2 TMEM120A FGFRL1 MTIF3 NR5A2 SMKR1 SLC10A2 NUDT4 TMEM72 INSIG2 CADM2 FAM156B GALNTL6 VRK1 PICALM ZNF391 PHF14 SCML2 TMEM68 DNAH5 LAMC3 KY INPP4B CCL1 HSD11B1 IPO5 LRRTM4 THBS4 PLD5 ANKRD36C TMEM232 KLLN ARL4C RAB22A RUNX1T1 KIF26A KLHL1 PENK SPP1 ABCA1 FKBP6 ANKH CHRM5 GTF2IRD1 URM1 PSAT1 VEGFC CPEB2 LMOD3 MINAR1 CTNNBL1 MAST4 MOV10L1 VANGL1 PRKAG2 RPE65 ACOT9 CHLSN DPP6 DNAJC30 CDK5RAP1 RASGEF1B PLAAT3 ACTL8 SENP6 MRC1 ANXA10 KCTD8 RHBDD1 VAT1L RAB3GAP2 WRN DNAJB6 LCORL C17orf58 GUCY1A2 ENAH CMYA5 ZNF518B POU2AF3 SERPINB8 EPHA7 LDB2 SPATA31F3 FAM53A HAND1 LPIN1 RWDD3 RAPH1 IRF1 ROR2 TAPT1 PLK2 ADGRL4 LRRC37A3 BPGM PPM1H PPME1 MND1 GPLD1 DSC2 NBAS ASNS FGD3 ADAM19 CFAP61 ENTPD4 OCA2 NOSTRIN DYRK2 RALB SH2D4B DUT KCTD13 FAM163A GMDS HECTD2 POF1B RAP2C UBE2E1 TRIM37 APP NMUR1 VIP COL27A1 MEP1B SERPINA11 SC5D DDX39A MYL9 CERS6 FAM131B YPEL5 SLC30A1 BCAN TPH2 LSM5 MEI1 CRYBG3 SUDS3 FAM220A PCCB SERPINB12 KCNMB2 CFAP20DC ATP8B1 TRIML1 H3-3A EN1 PAGE1 PLXDC2 LHCGR GPATCH2L ZNF503 C2CD4B IRF6 CDC5L HAPLN2 NR1I2 SH3GLB2 CEP15 TENM4 PLSCR4 RGS2 MTNR1B SEPHS1 CNNM4 MBTD1 STMN2 STK17A PARVB ADORA2B ZNF282 TMEM132C NDST3 KRTAP21-1 LYPD6 KALRN SFRP1 LMX1A LCLAT1 PAX7 TMEM242 THBS2 C2CD3 NFYA CFAP97 ID1 ANKRD7 TSPAN2 COL4A4 CATIP C5 VSTM2L SEC14L1 PGRMC2 IFNGR2 GCLM DNA2 MED15 RTP4 RBM28 NEDD4 LHX9 SLC16A9 CCDC68 HDGFL1 BARHL2 THSD7A BEND7 THADA KPNA4 STUM FOSL2 CCDC171 C1QL2 HSPA8 SPDYE5 FTMT COL4A3 AIFM3 TSNARE1 GLI2 IGSF21 CDH9 CD44 DNAJC12 TF CHRNA9 LUZP4 C10orf53 GPRC5A WIPI2 MYH3 CELF4 SERTM1 LMO3 MED10 ZMYND11 PCMTD1 FKBP9 CYP2W1 RPS12 USP7 DAD1 PIP5K1B PXMP4 CSMD1 GRIK1 FRMD5 AGK FABP7 PRELID2 NEIL3 NKD1 ISL1 HIVEP2 CCDC90B CORIN AADACL4 SDK1 CELA3B RXRG CCDC187 MB21D2 RRS1 ATP10D ZNF638 TMEM135 SMYD3 COL9A1 NCKAP5 ZNF777 SH3RF1 TUBA8 RAB27B TOX2 CRNKL1 IPO8 SHCBP1 FAM110B ARHGAP42 XXYLT1 BPNT2 CAMKMT KLF7 ST3GAL5 CEP63 SET TBC1D32 KIF21B RTN1 ZC3H4 FAT4 OSR1 KRT85 KCTD1 SUMO4 EVX1 KIF26B PRF1 MAGI3 SAXO1 C21orf58 CRMP1 RBM39 PRDM2 IZUMO3 MTHFD1L S100G PRIM2 SMIM7 LRRN2 ST6GALNAC3 BRINP1 FMOD CTPS2 NGF ZPBP TERF2IP TPGS2 NDUFAF2 FAH CLIP2 OR1F1 HTR4 C7orf33 FUT8 DOCK8 KLHDC2 PTP4A1 NIPAL2 SERPINB5 MSMB TBC1D1 CASZ1 PDGFD PCP4 PLXNA2 XCR1 POLQ ELMO1 STEAP2 ZFAND4 ANKRD33 BMP3 NXPH3 INAFM1 INSM1 RAB12 TRIM38 PCNX4 REG3G RSL24D1 SHB DMC1 SLC2A2 ZAR1L TONSL OSGIN1 MYO16 THBS1 FSCN1 CEP112 VSTM5 MOGS KLF3 NWD1 ECHS1 KDELR2 ADAMTS5 ADGRL2 TFCP2L1 MAMDC2 RASA3 NEK2 NFXL1 DKK2 EGLN3 ARMH4 KHDRBS3 PDZRN3 SLC15A1 CNTF RNASE2 LRRIQ3 YWHAH NGFR TMEM45A LGSN EFCAB10 COPG2 TAS2R1 ZIC1 MCTP1 CCDC6 FBRSL1 TECTA IPCEF1 CNOT6 PDE8A SRRM4 ACBD3 TMEM163 NUP188 MFSD2A PLAAT1 RRP7A FLI1 FEM1C FGB EED RIMBP2 GIN1 VPS37C FREM2 C16orf95 H1-1 QPRT SRP9 CD58 LPXN SPATA6 TMEM260 PPT1 MAP3K1 WFIKKN1 DNAJB9 TEX26 UBE2U DPP10 RAG2 ITGB8 HERC2 NPY ACAD9 FZD7 RAB7A C1orf162 CSNK2A3 DIP2C ARHGEF38 EXOC2 KLHL18 PRR18 USP38 SYN3 PLPPR5 SBF2 SERPIND1 SEC61G LIME1 ACTBL2 GRID2IP BASP1 TSC22D4 NRG1 TRABD2B CENPW GPR68 FRYL SFSWAP ITGB6 CDH23 KLHL24 ABCA4 RBM47 MAN2A1 DUSP5 STK4 KIF16B CYP2J2 KRTAP8-1 CDK8 BCL2L1 CCDC185 KRIT1 ATG5 FOXB1 GCOM1 HSD17B7 MDFI FAM135A TRIM24 PXYLP1 CGNL1 TBX19 CHD7 EID2B AKAP11 EMX2 CTSC PSD3 ZPLD1 INHBB TIMD4 PTPRG FSHR RS1 CDH17 STAM ADPGK ACTB NDUFA10 GRK3 SLPI SENP1 IREB2 GCFC2 TPK1 SP110 XYLB PRLHR ARRDC4 FBN1 PDE10A PRMT9 PIK3R1 RTKN2 CDCA7 DDX11 ADAMTS9 DLG5 ADCK2 SNRPB2 SKA2 CCDC144A TUBGCP3 CA10 NUF2 FZD1 CTBS ORM1 SMIM21 CLXN METTL17 TSHZ2 SLC24A2 HSPH1 SLCO3A1 SLC10A7 H2AC13 HTR1E EHD2 CDK14 PDLIM1 HNRNPD KRT76 CPN1 MTUS2 TARS1 C1orf105 SMIM24 PTMA RARB F2RL2 ADGRE5 NEDD9 SYK CNTNAP2 SNRNP200 PHF20 IER5 RIPK1 POLR1D GFRA2 ZNF331 ASL FRG2C NRXN1 EML4 SFN KCTD7 TMEM213 TRAPPC9 KLF10 TGS1 TAF5L INTS12 PDCD10 SWI5 CDH13 STXBP6 SAP25 SLC22A5 GSX1 IRF2BPL KAZN SP5 YARS2 SLC22A11 SLC29A4 ZBED5 PDCD2L OARD1 ZNF804A CRAT POU4F3 FOXK1 ZNF287 SUCLG1 CD82 ZFP64 POT1 QRSL1 RAP2A POLR2M CUX1 SPATS2L SPATA31F1 PHACTR2 PDZRN4 ZNF92 RAB6C KCNU1 GPX6 DEPDC5 ZNHIT1 UBE2V2 LEP RAD18 ADGB GLRX3 TUBA3D CXCR6 SH3GL2 PRR11 PTPRM KARS1 C4orf36 UBE2W FER RTN4 CYP2A6 XYLT1 SULF2 EYS C11orf87 EML3 LIN7A C1orf74 AGBL4 DUSP22 PTPN11 TMEM273 MCHR2 RBPJ FHIT CMAS SPOCK1 TXNRD1 CKAP2 SPRY2 RFC3 COPS8 ARL6IP6 ASIC2 PTGR2 COL8A1 KCNG4 HEBP2 ALOX15B POPDC3 PLEKHG7 APBB1IP CMTM4 RPS20 NFATC2 LIF MAPK1IP1L RNMT ARHGDIB NFE2L3 POFUT3 SLC30A8 NOVA1 FOXN4 HOXA13 DOCK9 HCN4 CBR4 PECR KLHDC1 EDIL3 TDRD15 GKN2 CTH LYRM1 PHF19 MTX3 PARD3 GPRC5D CACNA1S PAM SMIM43 AUTS2 RAB40B PELI2 SOX30 INSYN2B CASK DSCAM CRNN ANLN FAM81B FIGN SGCD RNLS DHRS4 ZDHHC17 DDI1 KHDC1L STX2 FABP6 CRPPA LRRC38 JAG1 DLG2 SLC38A11 NPAS3 FBXO38 DMTF1 GUSB LCE5A LHFPL7 ZDHHC14 SMPD1 ZNF483 ST6GALNAC5 ZNF830 WDR26 ADAMTS15 ZNF804B LMO2 SH3D19 CCDC178 SLC25A25 CDYL TRIM50 IRF2BP2 IARS2 FHAD1 MMADHC TTC9 SMO ZNF213 ETS1 SERPINE3 TREML1 DHX15 HM13 CCDC146 DPH6 CIMIP2C NPHP3 CLDN15 PGPEP1L ELAVL2 UBE2E2 ST8SIA2 LYPD6B KIAA1328 TRIM42 RBMS1 CELF2 CLIC5 DNAAF19 SNX9 MED30 PERP SNX3 AGAP1 IGLL1 SLITRK2 NOG TMEM65 HSPG2 TNFSF13B FMN2 MYOF MACROD2 GNG5 CBFA2T2 GEM SETMAR PYGO1 DAB1 STX1A EEF2KMT IDO2 FER1L6 GFAP ADRA1A TMEM160 ADGRF1 BLM STEAP4 FOXO3 BMAL2 TEX15 UNC13B GAREM1 CBLB C1QTNF7 NFIL3 OLIG3 TMEM169 PHOSPHO1 TRIO TOMM70 TLR2 ZFP36L2 NFASC CDH6 MSX2 NIPAL4 NCOR2 PRPF40A FIBCD1 ITIH5 AOC1 CIROZ NRXN3 QKI DRD1 GPR15LG LONRF1 SNX10 TNFSF11 SH2B2 NRG3 KCNK9 LYPD1 ZCWPW2 ADAD2 NEB CUL4A SERPINA6 PDE1A GTSF1L AADACL3 RIN2 IL1RAPL1 TLR3 MAGEB2 RMI2 PRLR CLINT1 TMEM218 C5AR1 CTNND2 REDIC1 RGMB GRIFIN RELN DYSF BARHL1 RNF223 ADGRF5 ADGRF4 TAS2R40 PHYKPL CA8 SOSTDC1 BEND2 PI4KA CYYR1 TOPBP1 KRT77 EPHB1 SLC4A9 PIK3C3 LIPC NOD1 MOGAT3 IQCE BNIP3 CHRNE ADAMTS6 TLCD4-RWDD3 LRRC9 CBFB PALD1 GSTK1 ASXL3 ATP6V0E2 HGFAC SOX9 ZRANB1 TBL1Y SCN3A EPHX4 CCT6B BCKDHB SLC28A2 AVL9 ANTXRL ACKR3 STOML3 CXCL12 GATA6 FAM9C TNR CAND1 PROZ MTX2 MZT2B GGTLC1 CDC42EP4 SNX20 CCDC9 SIPA1L2 VRK2 OTOL1 CIB4 SERPINA3 ARG1 SMIM15 IMP4 BMPER CDK5RAP2 TNIP3 IFT22 NUDT6 MICAL3 SNAPC1 ADAMTS12 CLNK MAPK10 DCUN1D3 CAPN2 TM4SF20 RPS23 RBM19 OMA1 TYW2 RLF ANKEF1 TTC29 ATP11B C6orf120 ADCYAP1R1 IL15 GFPT2 PBX1 PKD1L1 TYW5 ULK4 DRG1 PLA2R1 POLR1A QPCT ANKRD61 FAM111B MREG AGBL1 SAT1 CLDN4 STAG1 FIS1 NR2F1 MATCAP2 ZNF43 CBY1 CD38 AQP1 MTERF1 GALC EPHA3 RHBDD2 FANCC C5orf52 FAM13C PKN1 FAM124A TUBA3E PRICKLE1 CTSB GABRR3 EGFR MTHFD2L NCEH1 SPATA1 EFTUD2 PFKM KLHL6 POU1F1 PLEKHM3 CGGBP1 DIP2A ALOX12B ATXN3L SHH PLCL1 MCAM SYTL3 PRR14L TRHDE DSC1 ADRA1B PTPRN2 KCNH2 DEFB136 MEF2C ANO1 GLYATL1 EML6 PHF3 EPO TSPAN33 SLC1A2 C10orf71 SERPINI1 SLC17A8 GIMD1 RGS12 PISD NEUROD6 RPL6 ZFAT PRRC2C MYL10 LRIG3 FN1 THAP5 ARHGAP6 WLS NQO2 WSCD1 PTGER3 TNFRSF17 HNRNPA1L2 SYNDIG1 TCERG1L SVOPL NDUFB4 STARD13 STOM AOPEP ATPSCKMT ROR1 PPEF1 CRCP RAB40A PJA2 GALNT2 CCNJL BRAF DISC1 TNPO3 TPST1 STEAP1 LSM6 CREB5 QSOX2 SERPINA5 SNX13 PGS1 SMPD4 ABTB2 CCDC88C PHF10 NINJ2 CRYZL1 CDH12 STX18 SPP2 RXFP2 RPL38 BBS9 ATR ADGRG6 IL7 TENT5A CCDC85A PCGF5 DCC NMNAT2 SMOC2 C17orf107 CDH8 ATOX1 DDX3Y CYTH3 DOK6 PTPN13 ZNF107 CIMIP5 STRC FIGNL1 ZNF138 TMEM106B DIO2 MARCO TMEM178B BORCS6 AGFG2 SH3BP4 ZKSCAN2 NPIPB5 NARS1 SFMBT2 TBX5 CACNG3 PXDNL PCDH15 UTRN ARV1 EVC GALNT11 PLEKHA3 SYNPR ASCL4 NR2E3 TYW1 MFF ARGFX NUDT11 EEA1 KIF9 IL12B DIPK2A TXNIP BIN1 SLC2A13 SCAF8 CCKBR PCDH8 LHX5 WASF3 MEPE PRPS1L1 PLS3 CRACD AMOTL2 VAMP3 SMNDC1 POM121L12 FOXQ1 LCN2 AMD1 FBXO3 CWC15 ERV3-1 TNNI3K TP53AIP1 CDC42EP3 MLLT3 B3GALNT2 LYSMD4 CHST12 CBL NPSR1 CHM CES4A RPTOR ICE1 VPS35 SDK2 ADAP1 FRMD3 SYT16 COMMD9 COX5B BSND ZAR1 ZNF521 RGS13 ELP3 CXorf51A UTS2R PRELP LDLRAD1 TTLL7 PODXL UNC5D ETV1 LGR6 LEAP2 CTTNBP2NL PTGR3 CNTN5 KRABD1 TNK2 DMD RNF216 ANXA5 SLC41A2 BST1 TIMP3 GET4 SLC6A15 CPQ SLC6A16 EXT1 FAT1 SOX5 MINK1 SLC17A2 BTBD9 CREB1 AKR1C1 SERINC2 ZNF541 PLOD3 RPS3A MAF VPS28 PDSS1 HS3ST4 HNMT FAM43A RND3 AGPAT4 HIBADH LNP1 WDR45B GRM8 RFX3 NPFF GSAP CDCA7L IGFBP7 OGFOD3 FANCL LRATD1 GCSAM SLC25A36 FAM47A LRFN5 OSM CA3 SLC25A37 RAD50 GCNT2 PRAMEF20 DAPK1 PURB C7orf25 RTTN CD5 ADAMTS18 TNFSF10 PIK3CG KLHL41 CALML4 ZFAND3 ARHGAP32 CCDC152 MSR1 EPS15 ALX4 BHLHA9 RGS18 HGD RNF19A CNNM3 GSTCD FILIP1 RGS8 ORC6 OR4E1 NEGR1 PNOC H2AZ2 FAM53B JMJD1C NTM SLC35F4 THBD GUCY2C MATN1 CASP4 RPL27A ROM1 HTR7 CCDC182 BAIAP2L1 SLC24A4 ACO1 PABIR1 PKP2 ZBTB41 CPS1 ST18 GNG4 CWC27 POU2AF2 ATXN7L1 PDX1 FGL2 UNC13C HSBP1 ALDH1A2 AVPR1A VMA22 ZNF783 C11orf58 KRTAP19-7 ADAMTS17 CDKL5 MLXIPL PPIP5K2 FPGT-TNNI3K COL4A6 RBPMS ZNF813 RYBP VWDE CYP26A1 DNAH11 COL22A1 NDUFB2 ZNF883 TBC1D26 P4HA3 ZNF786 MPC2 AKAP12 HELT NTMT1 RBM43 EPHA6 TNFRSF13B NANOS1 MAP10 LITAF INHBA SNX25 CLEC3A DNAJA2 NPL ZBTB40 ATP1A1 TP53BP2 MYO6 LAMP5 RAPGEF4 RNGTT DHRS2 RAB38 FAM50B LTV1 TMEM139 AIMP2 TNRC6C ASH2L SCAND1 ANGPTL1 LYZL1 ISX FRS3 METTL13 TENM2 DYNC1LI2 DNAH17 CWF19L2 DPY19L1 SNAI2 IL5 DRICH1 PLEKHA7 ATG4A EDNRA ST3GAL1 VAPB DDR2 WWOX IQGAP2 NAT10 AVEN POPDC2 CPPED1 ANKRD34C KCNS1 ITGB1 TRIB1 ZNF664 R3HCC1 EZH2 PTPN14 ZNF398 COBL MAGI1 MAP2K6 PTPN7 NECTIN3 INSIG1 NUP35 TMEM108 TMEM236 CCDC112 PLCH1 VAMP4 TGFBI TCF7L2 RIF1 HDAC11 STRIP2 S100Z WSCD2 GYPC KLHDC4 SETSIP KANK1 NCK2 ELN SIX3 FA2H RUFY2 PDE1C ZSCAN10 GSPT1 CHMP2B ASPHD1 DUSP10 FOXI1 SYPL1 BMP10 EIF2B3 SALL3 URB2 RAB3C FRA10AC1 DNAAF5 PRDM13 AIPL1 FRMD4B ROPN1B FHL2 PLOD2 PDIA4 THRB ITPRIPL1 FGR PRKAR2B CTDP1 NOX5 VPS37D LGI1 FSIP1 NETO2 STEAP1B KDM4E MGAT5 MCPH1 COL13A1 DNAJC10 NFIC PTCH2 MAN1A1 NKX1-1 OAT TFAP2A PRTG MSI2 NFIB SLC9C1 ARL11 RTN4IP1 CACUL1 KCND3 PGR FMNL2 PLPP4 PHACTR3 GRIN3A COL6A1 RBFOX1 CLEC14A GLP1R EFHD2 GALNT9 RPS29 UQCRFS1 PAXIP1 ITSN1 PTP4A3 ZNF326 GPHN MACROH2A2 NCR2 SETD2 RAB40C CCR1 ZIC5 CCNE1 GRIN2B RBMS3 DCAF6 PURG SLC46A2 NTPCR TGFB2 USP25 GPR158 SLC24A3 TAC1 CLN6 TRPM8 NHSL1 KCNIP4 ST6GAL2 ATXN10 TSPAN11 PTGER4 NDUFS4 CCSER2 ATF7 ABHD11 AURKB ALDH1B1 RIMS1 ATG10 FASTKD1 MSRA DNAH8 CYP2C9 SLC6A8 GATM MTHFS TTYH3 OSBPL8 MOBP CDHR3 UST RIT2 C6orf89 TMEM132E QRFPR PPIAL4C SYNGR1 ZRANB2 TFEB LRRC70 B3GLCT CACNA1E H2BC13 GREM2 GNA12 FAM216B FGA POR CAMK1G PARP1 C1orf198 TRIM59 LDAF1 RNF212 TPT1 HORMAD2 KCNQ5 XRN1 ZSCAN23 TGIF2 SLC44A1 APCDD1L ADGRL3 NFKBIZ TDRD3 PTCD3 MAOA ZFP91 STARD3NL KLF6 ATP13A5 VGLL3 DDX10 VWC2 PDE3A NDOR1 CDK19 SLFN5 ADAMTS20 SLC25A30 PLPPR4 ADGRA3 GOLIM4 PGAP1 ZP3 ACOT11 UTY HDDC2 MED17 URI1 PLCXD3 PRKAR1B PSKH2 ZAN CCKAR OLFM4 XCL2 AFF4 JAZF1 FOXL1 ZDHHC6 RGPD3 ZNF624 F7 ABR FOXC1 SLC27A4 SEMA6D HS3ST1 PCID2 AHCYL2 NAT2 LOXL2 HAAO ATP23 SPHKAP OSBPL9 IL13 CLMP WDR72 BPTF SAE1 MYO18B MC5R MCF2L TRUB1 RIDA TRIQK BBLN ZNF217 XKR4 FSD1L EIF4ENIF1 LYPLAL1 EPM2A SMG7 MYT1L RIN3 HEXD CNR1 EDN3 KCNF1 RBPJL PKDCC CCDC149 ABCC4 PMS2 TMCC3 OLIG1 NFATC1 C14orf180 NXPH1 SGSM1 ZNF652 ZNF184 SLCO4A1 RAPGEF5 NEK7 WNT7B MPDZ CDH10 SPRY1 UTP18 TMTC1 MINAR2 CUL1 GK FYCO1 KIRREL3 RHEB RNF145 SOCS6 TLR4 PTPRR TMEM203 SYNCRIP DYNC2H1 RBKS AGRN FARP1 CDH18 IKZF1 ZYX FAM170B CAPN13 C19orf12 CUL2 SSTR4 ANKRD50 LIMK2 FZD9 LDLRAD3 GBP1 WFDC2 CDIN1 STMN4 SAMD12 SUCO GATA5 GBP2 ABCC9 NAA11 SLC7A1 KCNMA1 KDM4D STIM2 FADD WNT16 C20orf144 TMEM70 SMAD5 PTGR1 CTNNB1 ANXA2 POPDC1 HEBP1 ZFP36L1 CHMP6 WDR76 KIAA1549 MRS2 PPARGC1A CCDC91 AHCYL1 TAS2R5 CMSS1 SST TMEM107 LYZL2 CALN1 VEGFA RSPO3 MICALL2 LNX2 CENPM TLCD4 LURAP1L AKAP7 SLC41A3 PDE6H CHD9 ICA1 DDX31 JPH3 LBH MIDEAS CCT5 BBX POU2AF1 HLX MIB1 ZFP42 PEX26 FBXO33 TOX REEP3 RCBTB1 FKTN MGAT5B ALG10B FCN3 SLA RPS6KA4 KCNK16 TRAF3IP3 KLF5 FBXL7 MAGI2 SHQ1 TRPM4 SEC23IP B3GAT1 SMG1 DENND11 C2CD4A SLC22A4 SMIM18 BEND5 TTC13 PREPL IGFBP3 KCND2 MYCL EBF1 FHIP2A CLIP4 SLC30A5 ECI2 SNAP29 PIWIL4 ANKFN1 POP1 FAM151A FURIN DAP AFG2A HS3ST2 LRP2BP ZNF341 GPAT2 LAT2 ZNF438 NRIP1 ZMAT4 MRPS33 HRH4 ANKRD6 GPR161 OXCT1 TRAF1 E2F1 EIF4EBP1 AKR1E2 CWC22 CRABP1 MAMLD1 FRY COX17 ANKHD1 GAGE1 AKAP13 CDK15 CSGALNACT1 LGALS3 TOR1AIP2 EZR ALK KLHL3 HECW1 LPP DNMBP FZD5 NEO1 NRP1 SAR1B HOMER2 RGMA PATJ LRIG2 TENT4A ACACB WNK1 PCNX2 SREK1IP1 LY9 GATAD1 FBXO7 IER5L TCERG1 IGSF3 SPARC HCCS REC114 F2RL1 ZNF407 NFAM1 DLL3 LRRC52 SLC16A14 NRSN1 IGF1R TXK PSMD10 IMPG1 C3orf38 FGF20 CDHR1 MEST RNF185 CLSTN2 AZI2 FOXD2 AMZ1 FAM227A ZNF608 LARP1 LOC102724594 CLVS1 NPR3 AASDH BBC3 CAPN8 ARAF KNDC1 COL6A2 GNA13 SORBS2 ROBO1 GOLGA7B WDR59 SRSF8 ERICH3 SLC5A3 CRKL ARID1B ARHGAP20 NELL1 UBXN2B JAKMIP3 SLC22A16 HIP1 SH2D4A DEDD2 GK2 LYN KIF6 TACC1 VTI1A RFC2 LZTR1 CRB1 LRRC42 NR1H4 ANKRD46 FAT3 FAM20B GSTM5 KIFC3 CILP2 CHST15 NSMAF NUDT7 PARP8 SLC29A3 TSPYL5 RGL4 HDAC4 CA2 RCC1L NOCT SUN1 NFIA SLC11A1 C1orf87 CDH4 MIMS1 TBL2 ANKIB1 ADORA3 MAB21L3 ADCY2 PAIP2B CNTNAP4 HHIPL2 DAOA RPH3A ALDH7A1 STXBP5L CKMT1B CNIH3 CD93 STK31 PKNOX2 CPED1 CAMTA1 SLC6A5 EPHA8 GRB14 WDR27 COX4I2 CTNNA3 ABCB5 KIAA0040 FCGR1A UNCX NEBL IFI6 MAD1L1 HUS1 GHITM TUT7 TEC PLXNA4 CYP2C19 INTS10 SMYD2 UNG RAD51B ANAPC13 AGFG1 DOLK SYT4 ACTR3B GTF2IRD2 CNTN3 ACBD7 DTX2 ARL15 TINAGL1 RAB11FIP2 FBXO5 KLHL14 ANKRD10 PAPOLA TPRN OXTR CYP26B1 INPP5A DENND2A DENND1B PTEN EPB41L4A ADCY8 MBIP PDE4D UXS1 ATXN7L3B NOL4 RUNX2 RPN1 CLYBL SPSB4 TLE4 DLEU7 GHRHR ZC3H12D COXFA4 DAW1 ZDHHC21 DTWD2 GNAI1 SLC26A5 GOLGA2 BEX3 PPP2R3A KRTAP22-2 TTN JADE1 ATP6V0A4 DAB2IP TMEM61 NAIF1 RBBP6 ADAMTS19 STAG2 SNX29 CNTN1 CFAP69 CADM1 SOD3 TMC7 CNGB1 PRP4K ZSWIM6 FAM135B TUSC1 AEBP2 TAB2 OPRM1 IFT25 KBTBD2 MKRN1 AOAH THSD4 EPHB4 OBI1 VSTM2A COL2A1 PRICKLE4 ACSM6 SPN FMO4 MAP1LC3C PSMB1 TMEM243 PTPRD CYRIB FHOD3 TBC1D10A MYO3B CRLS1 L1TD1 PCNT EGLN2 TTC27 ZNF862 ERCC8 NUP210 KRT84 ZNF205 EIF4H PLBD1 TIAM2 SMCO2 PI16 AMPH MLYCD DENND2B MYH2 KRABD3 MGMT KATNAL1 ZNF41 RAMAC SORCS3 TNFAIP3 RGS5 KMT2C ANKRD44 ENOX1 BPIFB1 CCND3 HAO1 CALD1 GXYLT1 TPRX1 AMOTL1 TAS1R2 TWIST2 ARID5B TMEM38A
